Paper: PMC8144554
Gene lists read by software from the paper's tables and supplementary files (Rummagene). Names were converted to human gene symbols, whatever the organism studied; row order is not kept.

Column: 41416_2021_Article_1335.nxml--Gene
Caption: 60 s (P60s), and total RNA was isolated 6 h later. The expression of 3**2**  Genes differentially upregulated following plasma exposureASCT2BCL2HIF1AHK1LAT1OGDHSIAH2SLC16A3SLC3A2
Genes (8): OGDH, SLC1A5, BCL2, HIF1A, SIAH2, HK1, SLC3A2, SLC16A3
